Paper: PMC2648789
Source: Rummagene, which extracts columns of genes from supplementary tables. Genes are given as human symbols even where the study used another organism, and not in the table's order.

Column: 1471-2105-10-S1-S69-S1.txt--ensembl_id
Caption: using the other candidate predictions systems are given as supplementary data in Additional file **1**  Additional file 1Additional unprioritized MHWD matches. Additional unprioritized MHWD matches data  Click here for file
Genes (40): XYLB CDKN2A BCL11A FRMD4A CDKN2B PAX5 PTPRT CAMK1D DARS2 MTHFD1L ARHGEF12 HHEX SCN11A UTRN SLC66A2 IDE ADNP2 EFCAB11 ADGRD1 B4GALT5 CREB5 VEGFA COL22A1 PDE4B ABCC5 CNTRL FLVCR2 PARD3B SHKBP1 ZNF532 MELK EBF3 RBMS1 GRHL1 ANKS1A CX3CR1 BLTP3A TSPAN8 ESR1 ARHGAP26

Column: 1471-2105-10-S1-S69-S1.txt--gene_name
Genes (40): EFCAB11 ARHGEF12 TADA2A BLTP3A XYLB TSPAN8 PARD3B CCL18 MELK ABCC5 PDE4B VEGFA ARHGAP26 ANKS1A CDKN2A ADGRD1 SCN11A EBF3 RBMS1 PAX5 HHEX UTRN SHKBP1 ZNF532 CX3CR1 CDKN2B IDE ESR1 SLC66A2 CHN2 CREB5 FLVCR2 GRHL1 COL22A1 PTPRT BCL11A CAMK1D MTHFD1L FRMD4A B4GALT5
